Paper: PMC8583606
Gene lists read by software from the paper's tables and supplementary files (Rummagene). Names were converted to human gene symbols, whatever the organism studied; row order is not kept.

Column: ijms-22-11372.nxml--Antibody
Caption: 3x for 5 min with 0.01M PBS at room temperature (21 °C). Primary antibodies (**Table 2**)  List of antibodies used for immunohistochemistryCollagen-IIba-1GFAPDCXCNPaseFox3RECA-1CD86CD206
Genes (5): MRC1 CD86 DCX CNP GFAP
